Paper: PMC6498413
Source: Rummagene, which extracts columns of genes from supplementary tables. Genes are given as human symbols even where the study used another organism, and not in the table's order.

Column: fimmu-10-00939.nxml--Gene
Caption: The primers used were summarize in **Table 1**  List of murine primers used in RealTime PCRIL-1βIl-6CCL12CXCL3CXCL5CCL7CXCL1COL3A1VTNCSF3FGF2FGF7MMP9TIMP1PLATPLAURSERPINE1PTGS2TNFIL-10GAPDH
Genes (18): CCL7 COL3A1 CSF3 CXCL1 CXCL3 CXCL5 FGF2 FGF7 GAPDH IL10 MMP9 PLAT PLAUR PTGS2 SERPINE1 TIMP1 TNF VTN
